Paper: PMC11941998
Source: Rummagene, which extracts columns of genes from supplementary tables. Genes are given as human symbols even where the study used another organism, and not in the table's order.

Column: ijms-26-02558.nxml-Table_4-Genes
Genes (14): CCL20, CXCL8, FOS, GAPDH, IL1B, IL6, MAPK11, MAPK13, MMP1, MMP3, MYC, NFKBIA, PTGS2, TNFAIP3
